Paper: PMC11150970
Gene lists read by software from the paper's tables and supplementary files (Rummagene). Names were converted to human gene symbols, whatever the organism studied; row order is not kept.

Column: main.nxml-Table_1-Satellite_cell_signature_10_genes
Genes (10): ERFE PDE10A FOSL1 CHRDL2 CLCF1 NPPC CRLF1 MYF5 DHCR24 PAX7

Column: main.nxml-Table_1-Myoblast_Myocyte_signature_25_genes
Genes (13): MYH3 MYL4 FNDC5 LRRN1 CAPN6 CAV3 IFFO1 IQSEC3 BEX1 MEGF10 MYMK CHRNA1 GPC1

Column: main.nxml-Table_1-Myonuclear_Type_I_IIA_IIX_signature_66_genes
Genes (12): SYTL2 POPDC3 TNNT2 TNNC1 SCRIB TNNI1 MYMX TNNT1 PNMA8B MYOG RAPSN RTN2

Column: main.nxml-Table_1-Unnamed_3
Genes (14): AKAP6 APOL6 ATP1B4 ASB10 ANKRD52 ACSS2 C10orf71 ANKRD2 AOX1 ABCB4 AGBL1 ADAMTSL5 ANO5 AKAP1

Column: main.nxml-Table_1-Unnamed_4
Genes (14): CRHR2 COQ8A DMAC2 GPR157 FEM1A HOMER2 CSRP3 FSD2 HSPB7 DUSP18 DNAJB5 CLASP2 GMPR FABP3

Column: main.nxml-Table_1-Unnamed_5
Genes (14): ITGB6 MYH2 MAPK1IP1L MYOZ2 KCNA7 NOS1 KCNN2 KCNQ4 LRPPRC LMOD2 IVD LMOD3 PADI2 KCNJ2

Column: main.nxml-Table_1-Unnamed_6
Genes (14): PDK4 SLC25A12 RPS6KA2 PRICKLE3 PPFIBP2 PPARGC1B RILP PTPN3 RMND1 PFKFB1 SACS PPARGC1A SLF1 SMTNL1

Column: main.nxml-Table_1-Unnamed_7
Genes (10): SYNPO2L USP28 XIRP1 SORBS1 ZCCHC4 YIPF7 TMEM52 SYNJ2 TBX1 ZNF17

Column: mmc1.xlsx-Annotation-Table_S1_Description_of_genes_in_the_Satellite_Cell_Myoblast_Myocyte_and_Myonuclear_Signatures_Related_to_Table_1
Genes (101): CRHR2 TBX1 MYH3 SMTNL1 NPPC MYL4 IFFO1 AGBL1 ACSS2 PPARGC1A ASB10 KCNQ4 AKAP6 FABP3 CLCF1 CHRDL2 TNNT1 FOSL1 PPARGC1B MAPK1IP1L PFKFB1 LRRN1 FEM1A USP28 C10orf71 SACS GPC1 HSPB7 PNMA8B CRLF1 AKAP1 TMEM52 ITGB6 KCNA7 PTPN3 DNAJB5 APOL6 KCNJ2 DMAC2 KCNN2 IQSEC3 PPFIBP2 SLF1 ATP1B4 MYH2 HOMER2 SORBS1 FSD2 MEGF10 GMPR TNNT2 LMOD3 NOS1 FNDC5 SYNPO2L RMND1 RAPSN ZNF17 COQ8A DHCR24 PDE10A MYF5 PAX7 RPS6KA2 ANKRD2 AOX1 POPDC3 MYMK XIRP1 ANKRD52 DUSP18 PRICKLE3 TNNC1 GPR157 CLASP2 MYMX MYOG CAPN6 PDK4 IVD CHRNA1 TNNI1 CAV3 CSRP3 YIPF7 RTN2 ADAMTSL5 ABCB4 ERFE MYOZ2 SLC25A12 LMOD2 SYTL2 PADI2 LRPPRC SCRIB SYNJ2 ZCCHC4 BEX1 RILP ANO5
